Gene lists read by software from the paper's tables and supplementary files (Rummagene). Names were converted to human gene symbols, whatever the organism studied; row order is not kept.

Genes (7): CCL5, CXCL10, CXCL8, GAPDH, IL1B, IL6, TNF
Column: fmed-12-1708952.nxml-TABLE_1-Target_gene

Genes (412): ABCB1, ABCC1, ABCG2, ABL1, ACE, ACHE, ACLY, ACVR1B, ADA, ADK, ADORA1, ADORA2A, ADORA2B, ADORA3, ADRA1A, ADRA1D, ADRA2A, ADRA2B, ADRA2C, AGTR1, AHCY, AHR, AKR1A1, AKR1B1, AKR1B10, AKR1C1, AKR1C2, AKR1C3, AKR1C4, AKT1, ALB, ALDH2, ALK, ALOX12, ALOX15, ALOX5, AMPD3, AMY1A, AMY2A, APEX1, APP, AR, ARG1, AURKA, AURKB, AVPR2, AXL, BACE1, BCHE, BCL2, BCL2L1, BMP4, BMPR1A, BRAF, CA1, CA12, CA13, CA14, CA2, CA3, CA4, CA5A, CA5B, CA6, CA7, CA9, CACNA2D1, CALM1, CAMK2B, CAPN1, CASP1, CASP3, CASP6, CASP7, CASP8, CBR1, CCNB3, CCND1, CCNE1, CD38, CDA, CDC25A, CDC25B, CDC45, CDK1, CDK2, CDK4, CDK5R1, CDK6, CDK9, CES1, CES2, CFTR, CHIA, CHRNA7, CLK1, COMT, CPA3, CSF1R, CSNK2A1, CTSB, CTSC, CTSH, CTSK, CTSL, CTSS, CXCR1, CYP19A1, CYP1A1, CYP1A2, CYP1B1, CYP2C19, CYP2C9, CYP2D6, CYP3A4, CYSLTR2, DAO, DAPK1, DHFR, DPP4, DRD1, DRD4, DTYMK, DUSP1, DYRK1A, DYRK1B, ECE1, EDNRA, EDNRB, EGFR, EGLN3, EIF4A1, ELANE, EPHB4, EPHX2, ERBB2, ERN1, ESR1, ESR2, ESRRA, ESRRB, F10, F2, F3, FABP2, FABP3, FABP4, FABP5, FDFT1, FDPS, FFAR1, FGF1, FGF2, FGFR1, FGR, FLT3, FLT4, FNTA, FOLH1, FTO, FUCA1, FUT7, FYN, G6PD, GAA, GABBR1, GABRA2, GAPDH, GART, GBA1, GBA2, GCGR, GLI1, GLO1, GPBAR1, GPR35, GRK1, GRK6, GRM5, GSK3B, GSTK1, HAO1, HCAR2, HDAC1, HEXA, HEXB, HK1, HK2, HNF4A, HPRT1, HPSE, HRAS, HSD11B1, HSD11B2, HSD17B1, HSD17B14, HSD17B2, HSD17B3, HSP90AA1, HSP90AB1, HSPA1A, HSPA5, HSPA8, HTR1B, HTR2B, HTR2C, HTR6, IDO1, IGF1R, IGFBP3, IKBKB, IL2, IMPDH1, IMPDH2, INSR, ITGB1, JAK1, JUN, KCNA3, KCNA5, KDM2A, KDM3A, KDM4C, KDM4E, KDM5C, KDR, KIT, KLK1, KLK2, KMO, LCK, LDHA, LDHB, LGALS1, LGALS3, LGALS9, LRRK2, LTA4H, LYN, MANBA, MAOA, MAOB, MAP2K1, MAP3K14, MAP3K8, MAPK1, MAPK14, MAPKAPK2, MAPKAPK5, MAPT, MCL1, MET, MGAM, MGLL, MGMT, MIF, MME, MMP1, MMP12, MMP13, MMP2, MMP3, MMP7, MMP8, MMP9, MPG, MPO, MT-ND4, MYLK, NAALAD2, NAE1, NEK2, NEK6, NEU2, NEU3, NEU4, NFE2L2, NFKB1, NMUR2, NOD2, NOS2, NOX4, NPC1L1, NQO1, NQO2, NR1H4, NR3C1, NTRK2, NUAK1, ODC1, OGA, OPRD1, OPRM1, PARP1, PARP2, PDE10A, PDE1B, PDE4D, PDE5A, PDE9A, PDGFRA, PDGFRB, PDPK1, PFKFB3, PGF, PHF8, PIK3CA, PIK3CB, PIK3CG, PIK3R1, PIM1, PIN1, PKN1, PLA2G10, PLA2G1B, PLA2G2A, PLA2G5, PLG, PLK1, PLK4, PNP, POLB, PPARA, PPARD, PPARG, PPP5C, PRKAB1, PRKCA, PRKCD, PRKCE, PSEN2, PTGDR2, PTGER1, PTGER2, PTGER3, PTGES, PTGFR, PTGS1, PTGS2, PTK2, PTPN1, PTPN2, PTPN22, PTPRC, PTPRS, PYGL, PYGM, RAF1, RELA, REN, RPS6KA3, RXRA, SELE, SELL, SELP, SERPINA6, SERPINE1, SHBG, SI, SIGMAR1, SIRT2, SLC13A5, SLC22A12, SLC22A6, SLC28A2, SLC28A3, SLC29A1, SLC37A4, SLC5A1, SLC5A2, SLC5A4, SLC6A2, SNCA, SQLE, SRC, SRD5A1, SSTR1, SSTR2, SSTR3, SSTR4, SSTR5, ST6GAL1, STAT3, SYK, TAS2R31, TDP1, TEK, TERT, TK1, TLR4, TLR9, TNF, TNKS, TNKS2, TOP1, TOP2A, TP53, TREH, TTR, TUBB1, TUBB3, TYMP, TYMS, TYR, UGCG, UGT2B7, VCP, VDR, VEGFA, WEE1, XDH, YWHAG
Column: Table_1.xlsx-Target_active_ingredient_networ-name

Paper: PMC12832263
